Paper: PMC6430832 (part 2 of 4)
Gene lists read by software from the paper's tables and supplementary files (Rummagene). Names were converted to human gene symbols, whatever the organism studied; row order is not kept.

Column: 41467_2019_9307_MOESM12_ESM.xlsx-Data_9_CIT-Supplementary_Data_9_Centroids_of_CIT_MPM_subtypes
Caption: 0.05, AUC > 0.8. The centroids for each classification are reported in Supplementary Data **9**  Supplementary Data 9
Genes (2398): A2M AACS AAMDC AAMP ABCA10 ABCA8 ABCA9 ABCB1 ABCB6 ABCC2 ABCC4 ABCD2 ABI3BP ABLIM1 ABLIM2 ABLIM3 ABO ABTB1 ACACB ACAP1 ACAP3 ACBD6 ACKR1 ACLY ACOX2 ACSL1 ACSL4 ACSM3 ACSS3 ACTN1 ACTR2 ACTR3 ADA2 ADAM12 ADAM19 ADAM28 ADAM9 ADAMDEC1 ADAMTS1 ADAMTS12 ADAMTS15 ADAMTS5 ADAMTS6 ADAMTS8 ADAMTSL4 ADAMTSL5 ADARB1 ADCK5 ADCY3 ADCY7 ADD3 ADGRE2 ADGRF5 ADGRL4 ADH1B ADH1C ADH5 ADH6 ADHFE1 ADI1 ADIRF AFDN AFF1 AGAP2 AGBL2 AGFG2 AGGF1 AGPAT5 AIF1 AIM2 AIMP1 AKIP1 AKNA AKR7A2 AKR7L ALCAM ALDH1A1 ALDH1A2 ALDH1B1 ALDH1L2 ALDH2 ALDH3A2 ALDH3B1 ALDH5A1 ALG10B ALG11 ALG1L2 ALOX5 ALPK1 ALPK2 AMIGO1 AMIGO2 AMPD1 AMY1A ANG ANGEL2 ANK2 ANK3 ANKEF1 ANKRD1 ANKRD12 ANKRD16 ANKRD22 ANKRD28 ANKRD44 ANKRD52 ANKS1B ANLN ANO10 ANO4 ANTXR2 ANXA3 ANXA6 ANXA8 ANXA8L1 ANXA9 APOBEC3G APOL6 AQP1 ARGLU1 ARHGAP1 ARHGAP11A ARHGAP11B ARHGAP15 ARHGAP24 ARHGAP25 ARHGAP26 ARHGAP28 ARHGAP31 ARHGAP32 ARHGAP42 ARHGAP44 ARHGAP5 ARHGAP6 ARHGDIB ARHGEF18 ARHGEF4 ARHGEF5 ARHGEF6 ARID5A ARID5B ARL2BP ARL3 ARL4D ARL6 ARL6IP6 ARMCX2 ARNT ARRDC5 ARSB ARSJ ASAP1 ASB7 ASF1B ASH2L ASIC2 ASIC3 ASL ATAD2 ATAD5 ATG16L2 ATIC ATL1 ATN1 ATOSA ATP1A1 ATP23 ATP2A3 ATP2B1 ATP2C1 ATP6V1B2 ATP7A ATP8A1 ATP8B1 ATR AUH AUP1 AURKA AURKB AVEN AVPI1 AXL B3GAT3 B3GLCT B3GNT7 BAG2 BAIAP2 BAP1 BARD1 BARX2 BASP1 BATF2 BBOX1 BBS1 BBS4 BCAM BCHE BCKDHA BCKDHB BCL11B BCL2 BCL2A1 BCL6B BCL9 BDH2 BDNF BEND5 BEND6 BEX2 BEX4 BHLHE41 BICC1 BICD1 BICDL1 BIN2 BIRC5 BKGD BLM BLMH BLTP3A BMAL2 BMF BMP1 BMP2 BMPR1B BNC1 BOC BOK BPTF BRCA1 BRCA2 BRIP1 BROX BSG BTBD3 BTC BTF3 BTG1 BTG2 BTK BUB1 BUB1B BUB3 BZW2 C10orf88 C11orf65 C12orf57 C12orf75 C15orf61 C16orf54 C18orf54 C19orf33 C1QA C1QC C1QTNF7 C1R C1RL C1S C1orf162 C1orf226 C2 C2orf15 C2orf76 C3 C4A C4B C5AR1 C6orf15 C6orf163 C7 C9orf40 CA2 CACNB2 CAD CADPS2 CALB2 CALCOCO1 CALD1 CALHM5 CALML4 CALU CAMK2D CAMSAP2 CAP2 CAPRIN1 CARD10 CARF CARMIL1 CARNS1 CASP6 CASP9 CASS4 CAV1 CAVIN1 CBLB CBR4 CBX4 CCBE1 CCDC120 CCDC14 CCDC141 CCDC191 CCDC30 CCDC34 CCDC39 CCDC6 CCDC69 CCDC88A CCDC88C CCDC89 CCDC9B CCIN CCL13 CCL5 CCL8 CCNA2 CCNB1 CCNB2 CCND1 CCNE1 CCNE2 CCNF CCR1 CCR4 CCR7 CCSAP CCSER1 CCZ1 CD109 CD163 CD180 CD2 CD200 CD200R1 CD209 CD22 CD226 CD24 CD247 CD27 CD274 CD28 CD300LF CD34 CD36 CD37 CD3D CD3E CD3G CD4 CD40 CD46 CD48 CD5 CD52 CD53 CD6 CD68 CD72 CD79A CD79B CD80 CD84 CD93 CDC14A CDC20 CDC25C CDC27 CDC42SE2 CDC45 CDC6 CDCA2 CDCA3 CDCA4 CDCA7 CDCA7L CDCA8 CDH13 CDH2 CDH23 CDH5 CDIPT CDK1 CDK18 CDK6 CDKN3 CDNF CDON CDYL2 CENPA CENPC CENPE CENPF CENPI CENPK CENPL CENPN CENPO CEP162 CEP290 CEP43 CEP55 CEP72 CEP85L CETN3 CFAP43 CFAP68 CFAP70 CFAP91 CFD CFI CGAS CGN CGNL1 CHAC1 CHAF1A CHAF1B CHD1L CHD7 CHEK1 CHI3L1 CHL1 CHN1 CHP1 CHRNA5 CHST11 CHST3 CHST4 CHSY1 CIART CIITA CIT CKAP2 CKAP2L CKS1B CKS2 CLCN5 CLDN1 CLDN15 CLEC10A CLEC1A CLIC3 CLIC5 CLMP CLN5 CLOCK CLPB CLPX CLSTN3 CLTCL1 CLU CLYBL CMBL CMKLR1 CMPK2 CMSS1 CMTM3 CMTM6 CMTM8 CNKSR3 CNN2 CNN3 CNOT11 CNOT12 CNOT6L CNTN1 CNTN3 CNTNAP3 COA1 COA5 COA8 COBL COBLL1 COL12A1 COL15A1 COL1A1 COL4A1 COL4A2 COL5A1 COL5A2 COL6A6 COL7A1 COLGALT1 COMMD1 COMMD6 COPB1 COPB2 COQ8A CORO1A CORO1C CORO2A COTL1 COX14 COX15 COX18 COX20 COX7A1 COX7C COXFA4 COXFA4L3 CPAP CPD CPEB1 CPEB2 CPLANE1 CPM CPNE7 CPO CPPED1 CR1 CRB1 CREB3L1 CREB3L4 CREBRF CRELD1 CRIM1 CRIP1 CRLF3 CRY2 CRYAB CRYBB1 CSAD CSF2RB CSGALNACT2 CST7 CSTPP1 CTH CTLA4 CTPS1 CTSB CTSC CTSE CTSF CTSS CTSZ CTTN CTTNBP2NL CTXN1 CUL4B CXCL13 CXCL9 CXCR4 CXCR6 CXXC5 CXorf65 CYB5D2 CYB5R2 CYB5R4 CYBRD1 CYGB CYP2S1 CYP4B1 CYP4V2 CYP4X1 CYRIA CYSTM1 CYTH1 CYTH2 CYTH3 CYTIP CYYR1 DAAM1 DACT1 DARS2 DBP DCAF8 DCAKD DCBLD2 DCDC1 DCDC2 DCLK1 DCPH1 DCUN1D2 DCUN1D4 DDAH1 DDB2 DDR1 DECR2 DENND1C DENND2A DENND2B DENND4A DEPDC1 DEPDC1B DEPDC7 DGKE DGKH DHRS13 DIPK2B DIS3 DIS3L DKK1 DKK3 DLC1 DLEC1 DLG2 DLG5 DLGAP5 DLL4 DMAC2 DMKN DNA2 DNAAF11 DNAAF2 DNAH6 DNAH7 DNAI4 DNAI7 DNAJB9 DNAJC12 DNAJC15 DNAJC16 DNAJC19 DNAJC9 DNASE1 DNMT1 DNPH1 DOC2A DOCK10 DOCK2 DOCK8 DOK2 DONSON DPEP2 DPH3 DPH6 DPP6 DPP9 DPYSL3 DRAM1 DRC11 DROSHA DSC2 DSC3 DSCAML1 DSG2 DST DSTYK DTHD1 DTL DTWD2 DTX4 DTYMK DUSP10 DUSP14 DUSP2 DUSP22 DUSP4 DUSP5 DUSP7 DYNLT3 DYSF E2F1 E2F3 E2F7 E2F8 EARS2 EBAG9 EBPL ECE1 ECE2 ECHDC2 ECM1 ECSCR ECT2 EDIL3 EDNRB EFCAB7 EFEMP1 EFHC2 EFNA5 EHD2 EHD4 EIF2D EIF3E EIF4EBP1 EIF4G3 ELAPOR2 ELF1 ELMO1 ELMO3 ELMOD2 EMC2 EMCN EME1 EML4 EMP3 ENAH ENC1 ENG ENPEP ENPP1 ENPP2 ENPP5 ENTPD1 ENTPD4 EOGT EPB41 EPB41L3 EPB41L4A EPHB6 EPHX1 ERBB2 ERCC2 ERH ERI2 ERLIN2 ERN1 ERP27 ESAM ESCO2 ESM1 ESPL1 ESRP2 ETS1 EVA1C EVI5L EVL EXO1 EXOC2 EXOC3L2 F13A1 F2R F3 F8 FAAH FAAH2 FADS1 FADS3 FAHD2B FAIM2 FAM107B FAM111B FAM124A FAM13A FAM153A FAM162A FAM20B FAM219A FAM221A FAM227B FAM229B FAM241A FAM25G FANCA FANCB FANCF FANCI FAR2 FAXDC2 FBN1 FBN2 FBP1 FBXL4 FBXO15 FBXO16 FBXO2 FBXO21 FBXO30 FBXO44 FBXO5 FBXO6 FBXW8 FCER1A FCER1G FCGR2A FCGR3A FCHSD2 FCMR FCRL1 FCRL2 FCRL3 FCRL5 FDFT1 FERMT2 FERMT3 FFAR3 FGD2 FGD4 FGD5 FGF18 FGF9 FGL2 FHDC1 FHIP1A FHIP2A FHL3 FJX1 FKBP10 FLI1 FLNA FLNB FLNC FLRT2 FLRT3 FLT1 FMNL1 FMNL2 FMNL3 FMO4 FMO5 FMOD FMR1 FN1 FN3KRP FNDC4 FNIP2 FOLR2 FOSL1 FOXC2 FOXD1 FOXM1 FOXN3 FOXO1 FPGT-TNNI3K FPR3 FRAS1 FREM1 FRK FRMD4A FRMD5 FRMD6 FSCN1 FSTL1 FSTL3 FTSJ1 FXR1 FXYD5 FYB1 FYCO1 FZD2 GAB1 GAB3 GABPB1 GABPB2 GABRD GADD45B GAL GAL3ST2 GALE GALK2 GALM GALNT1 GALNT12 GALNT9 GAS2L3 GAS6 GASK1B GBF1 GBP2 GBP5 GBX2 GCA GCH1 GCHFR GCNT1 GDF6 GDNF GDPD5 GEM GEMIN5 GEMIN8 GET4 GFM1 GFM2 GFPT2 GGCX GGT7 GGTLC2 GHR GIMAP4 GIMAP5 GIMAP6 GIMAP8 GINS1 GINS2 GJC1 GK5 GLB1L2 GLIPR1 GLIPR2 GLIS3 GLRX GLUL GM2A GMFG GMNN GNB4 GNG2 GNG7 GNPTAB GNRHR GOLGA3 GOLGA6L10 GOLGA6L4 GOLGA6L7 GOLGA6L9 GOLGA8J GOLT1B GOPC GORAB GPC6 GPD1L GPER1 GPHRB GPKOW GPR135 GPR176 GPR37 GPR39 GPR84 GPRC5C GPRIN3 GPSM2 GPX7 GRAMD1A GRAMD1B GRAMD1C GRAMD2B GRAP2 GRB7 GREB1L GRK3 GRK5 GSK3A GSTM2 GTF2H3 GTF2IRD2 GTF3C3 GTSE1 GUCY1B1 GZMK H1-5 H2AC15 H2AC8 H2AX H2BC12 H2BC13 H2BC14 H2BC3 H6PD HAAO HACD2 HAPLN1 HAPLN3 HASPIN HAVCR2 HBP1 HCCS HCK HCLS1 HCST HDGFL3 HEBP2 HELLS HERC3 HGSNAT HIBCH HIKESHI HIPK2 HIPK3 HIVEP2 HJURP HLA-DOB HLA-DQB1 HLA-DQB2 HLF HMGCR HMGCS1 HMMR HMOX1 HOOK1 HOXB3 HOXB4 HPRT1 HS3ST3A1 HS3ST3B1 HSD11B1 HSD17B8 HSF4 HSPBP1 HTATIP2 HTR1A HTR1D HTRA3 HTRA4 HYCC1 HYDIN HYI HYKK ICAM2 ICOS IDNK IDO1 IFI30 IFT122 IFT172 IFT43 IFT70A IFT81 IFT88 IFTAP IGF1 IGF1R IGF2BP2 IGF2BP3 IGFBP3 IGFBP4 IGFBP5 IGIP IGK IGLL5 IGSF10 IGSF9B IKBIP IKZF1 IKZF3 IKZF4 IL10RA IL12RB1 IL12RB2 IL16 IL17RE IL18R1 IL18RAP IL20 IL21R IL27RA IL2RA IL2RG IL32 IL33 IL3RA IL6 IL7R ILDR2 IMMP1L IMMP2L IMP4 IMPDH1 INF2 INPP4B INPP5D IPCEF1 IPMK IQCH IQGAP2 IQGAP3 IRAG2 IRAK1BP1 IRF4 IRF8 ISG20 ITGA1 ITGA11 ITGA2 ITGA3 ITGA5 ITGA8 ITGA9 ITGAL ITGAM ITGAV ITGB3 ITGB3BP ITK ITLN1 ITPKB ITPR1 ITSN1 JAK3 JAM2 JAM3 JAML JARID2 JCAD JCHAIN JPH2 JPT1 KAT6B KATNA1 KATNAL2 KBTBD12 KBTBD3 KBTBD6 KCNA3 KCNA4 KCNC4 KCND3 KCNJ15 KCNK5 KCNMA1 KCNN3 KCNN4 KCNQ5 KCTD12 KCTD17 KCTD2 KCTD21 KCTD3 KCTD4 KDELR2 KDM5B KDM7A KDR KHDC1 KIAA0513 KIAA0825 KIAA1549 KIAA1549L KIF11 KIF13B KIF14 KIF15 KIF18A KIF18B KIF20A KIF20B KIF21B KIF23 KIF2C KIF3A KIF4A KIF4B KIFC1 KIRREL3 KIT KIZ KLF2 KLF3 KLF6 KLF8 KLHDC1 KLHL31 KLHL36 KLHL6 KLK10 KLK11 KLK7 KLK8 KMO KMT5A KMT5B KNDC1 KNL1 KNSTRN KPNA2 KRABD1 KRT18 KRT19 KRTCAP3 KYNU L1CAM L3HYPDH L3MBTL1 LACC1 LACTB LACTB2 LAMC1 LAMP3 LAP3 LAPTM4B LAPTM5 LARP1B LARP6 LARS1 LAX1 LAYN LCK LCMT1 LCN2 LCP1 LCP2 LGALS8 LGALS9B LGALS9C LGI2 LGMN LHFPL2 LHFPL6 LILRA5 LILRA6 LIMA1 LIME1 LMBRD1 LMCD1 LMNB1 LMNB2 LMO3 LNX1 LONRF2 LOX LOXL2 LPCAT2 LPCAT3 LPIN3 LPL LPXN LRAT LRBA LRCH1 LRMDA LRP12 LRP8 LRRC1 LRRC37A3 LRRC69 LRRC8B LRRK1 LRRK2 LSAMP LSM12 LTBP1 LTBP2 LTBP3 LTV1 LURAP1L LY75-CD302 LY9 LYPD6 LYPD6B LYRM9 LYVE1 MACROD2 MAD2L1 MAGI2 MAK MALSU1 MAML3 MAMLD1 MAMSTR MAN1A1 MANEA MANSC1 MAOB MAP1B MAP2K1 MAP2K5 MAP3K20 MAP4K1 MAP7D3 MAPK10 MAPKAP1 MAPKAPK2 MAPRE1 MAPRE2 MARCKS MARF1 MARK3 MARVELD2 MBLAC2 MBNL3 MBOAT2 MBTD1 MCAM MCCC1 MCM10 MCM4 MCM8 MCMDC2 MCTP1 MCU ME1 MECOM MED19 MEDAG MEF2C MEIS2 MELK MET METTL25 METTL27 METTL5 MEX3D MFAP5 MFSD12 MGAT5 MICAL1 MICAL2 MICALL1 MICU2 MINDY1 MINDY2 MIPEP MIS18A MISFA MISP MIX23 MKI67 MKKS MLF1 MLKL MLLT11 MME MMP1 MMP2 MMP9 MMRN1 MND1 MNS1 MOCOS MOGS MORN1 MORN4 MOSPD1 MOXD1 MPDZ MPEG1 MPHOSPH8 MPLKIP MPP1 MPZL2 MRC1 MRGBP MRM1 MRPL3 MRPL47 MRPS11 MRPS16 MRPS21 MRPS30 MS4A1 MS4A14 MS4A4A MSANTD4 MSH3 MSI2 MSLN MSN MST1R MSTO1 MT1E MTCL1 MTERF2 MTFR1 MTG2 MTHFD2 MTMR9 MTSS2 MTX2 MTX3 MUC16 MVK MXI1 MXRA7 MYBL1 MYBL2 MYCL MYCT1 MYEF2 MYH10 MYH9 MYLK MYO10 MYO19 MYO1B MYO1E MYO1G MYO5A MYO5B MYO5C MZB1 NAA10 NAALADL2 NABP2 NACC1 NADK2 NANOS1 NAV1 NAV2 NBEA NBPF3 NCAPD2 NCAPD3 NCAPG NCAPG2 NCAPH NCEH1 NCF2 NCF4 NCKAP1 NCKAP1L NCKAP5 NCLN NCOA1 NCOA7 NCS1 NDC80 NDE1 NDRG2 NDST1 NDUFA12 NDUFAB1 NDUFAF6 NDUFB4 NDUFB5 NEBL NEDD4 NEIL1 NEIL3 NEK11 NEK2 NEK7 NET1 NFATC2 NFE2 NFIA NHERF1 NHERF2 NHSL3 NIBAN1 NINL NIPAL2 NKAIN2 NKAIN3 NLGN2 NME1-NME2 NME7 NMT1 NONO NOPCHAP1 NOS1AP NOS2 NPNT NPPB NPR1 NPY1R NQO1 NR3C2 NRBP2 NRG1 NRG4 NRN1 NRP1 NRP2 NSUN5 NT5C NT5C3A NT5DC1 NT5DC2 NT5E NTNG1 NTPCR NUAK1 NUAK2 NUDCD3 NUDT12 NUDT7 NUF2 NUP133 NUP188 NUP35 NUP85 NUP93 NUSAP1 NXN NXPE3 OARD1 OAS2 OASL OBI1 OBSCN OBSL1 OCIAD2 OCLN ODR4 OGN OIP5 OLFML1 OLFML2A OLFML2B OMA1 OR2A7 OR51B2 OR51B6 OR51I1 OR52H1 ORAI3 ORC1 ORC4 ORC6 OSBPL6 OSBPL8 OSGIN2 OSTM1 OXTR P2RX6 P2RY10 P2RY14 P2RY8 P3H1 P3H2 P3H4 PACC1 PAG1 PAIP2B PALLD PALM2AKAP2 PALS1 PAM PAMR1 PANK1 PAQR7 PARD6B PARM1 PARP15 PARP8 PARPBP PATJ PAWR PAX6 PBK PBX1 PBX3 PCBD2 PCCA PCDH17 PCDHB14 PCLAF PCMTD2 PCNA PCNX2 PDCD1LG2 PDE10A PDE1B PDE3B PDE4D PDE7A PDE7B PDGFRA PDGFRB PDK3 PDLIM1 PDLIM2 PDLIM3 PDLIM5 PDLIM7 PDPN PDZD2 PDZK1IP1 PDZRN4 PEA15 PEBP4 PELI1 PELI2 PER3 PERP PEX11A PEX19 PEX5L PFDN4 PFKM PFKP PFN2 PGAP6 PGD PGM1 PGM2L1 PHB1 PHF10 PHF3 PHLDB2 PHLPP2 PIBF1 PIERCE1 PIF1 PIGB PIH1D2 PIK3AP1 PIK3C2B PIK3CG PIK3R1 PIK3R4 PIK3R5 PIM1 PIM2 PIMREG PIP4K2A PIP5K1B PJVK PKD1L2 PKD1L3 PKDCC PKHD1L1 PKIA PLA2G12A PLA2G2A PLA2G7 PLAAT4 PLAAT5 PLAC8 PLAC8L1 PLAT PLAU PLCB4 PLCD3 PLCG2 PLCL2 PLD1 PLEK PLEKHA1 PLEKHA3 PLEKHA4 PLEKHA7 PLEKHA8 PLEKHB1 PLEKHF2 PLEKHG3 PLEKHH2 PLEKHM2 PLIN2 PLIN3 PLK1 PLK2 PLK4 PLLP PLN PLPP1 PLS1 PLSCR4 PLXDC2 PLXNA1 PLXNA2 PLXNA4 PLXNB1 PLXND1 PML PMM2 PNPLA4 PNRC1 PODNL1 PODXL PODXL2 POGK POGLUT2 POLA1 POLDIP2 POLE2 POLQ POLR2L POLR3A POLR3D POLR3G POP7 POPDC1 PORCN POU2AF3 PPARG PPCS PPIL6 PPL PPME1 PPOX PPP1R12B PPP1R16B PPP1R18 PPP1R36 PPP2R2C PRC1 PRCP PRDM1 PRDM16 PRDM2 PRDM6 PRDX5 PRELID2 PREX1 PRF1 PRG4 PRIMA1 PRIMPOL PRKAR2B PRKCA PRKCB PRKCH PRKCQ PRKDC PRKN PRKX PROCR PROS1 PRPF40B PRPS1 PRR11 PRR15 PRR15L PRR16 PRR5L PRRG3 PRSS16 PRSS23 PSAT1 PSD3 PSMA6 PSMD8 PSMG3 PSTPIP2 PTBP1 PTBP3 PTGDS PTGER4 PTGR2 PTGS1 PTPN13 PTPN14 PTPN22 PTPN3 PTPRB PTPRC PTPRCAP PTPRF PTPRG PTPRM PTPRU PTX3 PUS7 PXDN PXMP2 PXN PYHIN1 PYROXD2 QTMAN RAB11FIP4 RAB17 RAB23 RAB32 RAB33A RAB3B RAB5C RAB8B RABL2A RAC2 RAD18 RAD23B RAD51 RAD51AP1 RAD54L RAET1E RAI14 RAI2 RALA RALGAPA2 RALGPS2 RAMAC RAMP2 RANBP1 RAPGEF1 RAPH1 RASAL2 RASAL3 RASD1 RASGEF1B RASGRP3 RASSF2 RASSF5 RASSF7 RASSF8 RBBP5 RBBP7 RBBP8 RBCK1 RBIS RBL1 RBM10 RBM11 RBM12B RBM45 RBMX2 RCAN2 RCAN3 RCHY1 RDH16 REC8 REEP1 REEP4 REL RELN REPS1 RERE RERG RETREG1 RETSAT RFESD RFLNB RGCC RGS10 RGS13 RHEBL1 RHOBTB1 RHOBTB3 RHOC RHOH RHOJ RHOU RHPN2 RIC3 RIC8A RILP RILPL2 RIMKLA RMDN1 RNASE1 RNASEH2A RND3 RNF125 RNF144B RNF148 RNF150 RNF166 RNF26 RNPC3 ROBO1 ROR2 RORA RORC RPF2 RPL24 RPL39L RPLP1 RPP25 RRAGD RRAS2 RRM2 RSPH1 RSPH3 RSPH4A RSPO1 RSPO3 RTKN2 RTN1 RTN3 RUFY3 RUNX3 RUSF1 RUVBL1 RUVBL2 RYK S100A11 S1PR1 S1PR3 SACK1D SACS SAMD12 SAMHD1 SATB1 SBSPON SC5D SCAI SCAMP1 SCAPER SCARA3 SCARB1 SCARF2 SCEL SCG5 SCIMP SCN7A SCNN1A SCPEP1 SCYL1 SDC2 SDIM1 SDS SEC61G SEC63 SEL1L3 SELE SELENBP1 SELL SEMA3B SEMA3F SEMA4D SEMA5A SEMA6D SEMA7A SERP1 SERPINE1 SERPINE2 SERPING1 SERPINH1 SERPINI1 SERTAD2 SESN3 SESTD1 SF3A3 SF3B2 SFMBT2 SGCE SGIP1 SGK2 SGO1 SGPP1 SGPP2 SGTB SH2B1 SH2B3 SH2D1A SH2D2A SH2D3C SH3BP5 SH3PXD2A SH3RF2 SH3YL1 SHCBP1 SHE SHKBP1 SHTN1 SIDT1 SIGLEC1 SIGLEC10 SIGLEC14 SIGLEC9 SIRPB2 SIRT5 SKA1 SKA3 SKAP2 SKIC3 SKP2 SLA SLA2 SLAMF1 SLAMF6 SLAMF7 SLAMF8 SLC12A2 SLC13A3 SLC16A3 SLC16A6 SLC19A3 SLC1A5 SLC22A15 SLC22A3 SLC24A3 SLC25A10 SLC25A23 SLC25A29 SLC25A36 SLC26A9 SLC27A3 SLC28A3 SLC29A1 SLC2A10 SLC31A2 SLC38A9 SLC39A14 SLC39A8 SLC43A2 SLC43A3 SLC45A4 SLC47A1 SLC48A1 SLC4A4 SLC4A7 SLC52A2 SLC66A3 SLC6A16 SLC6A6 SLC7A1 SLC7A11 SLC7A2 SLC7A4 SLC7A5 SLC7A8 SLC9C1 SLC9C2 SLCO2A1 SLCO2B1 SLFN12L SLIT2 SLX4 SMAD7 SMAGP SMAP2 SMARCAD1 SMC2 SMC6 SMIM14 SMIM19 SMPDL3B SMS SMURF2 SMYD3 SNAPC4 SNF8 SNX10 SNX20 SNX22 SOCS1 SOD3 SORBS2 SORT1 SOX6 SOX7 SP140 SPACA9 SPAG17 SPAG5 SPATA13 SPATA17 SPATA6 SPATA6L SPC24 SPC25 SPDL1 SPG7 SPICE1 SPIN3 SPINT2 SPN SPOCK2 SPR SPRED1 SPTAN1 SQLE SRD5A1 SRGAP2B SRGN SRI SRPX SRRM2 SRSF1 SS18L1 SSC5D SSH1 ST3GAL1 ST6GAL1 ST6GALNAC5 ST8SIA4 STAC STAC2 STAG1 STAP1 STARD3 STARD4 STARD8 STAT4 STAT6 STC2 STIL STIM2 STIP1 STK10 STK17B STK25 STK31 STK33 STK38L STOM STPG2 STRIP2 STS STX11 STX2 STXBP5L STXBP6 SUDS3 SULT1A4 SUN1 SUSD1 SVEP1 SWT1 SYBU SYCP2L SYK SYNE3 SYNPO2 SYT11 SYT4 SYTL3 TAC3 TAF1A TAF4 TAF6 TAGAP TAGLN TANC1 TAP1 TAP2 TAS2R3 TAS2R4 TAS2R5 TATDN1 TBC1D2B TBC1D3 TBC1D30 TBC1D3B TBC1D3F TBC1D3G TBC1D3H TBC1D8 TBC1D9 TBCA TBCK TBL1XR1 TC2N TCEA3 TCERG1L TCF4 TCF7L1 TCF7L2 TCIM TCN2 TCP11L1 TCP11L2 TCTN2 TDO2 TDRD10 TEAD1 TEF TEFM TENM2 TENT5C TESMIN TESPA1 TET2 TEX9 TFDP2 TFPI TGFB1 TGFB1I1 TGFBR1 TGM1 TGM2 THAP10 THAP6 THBD THBS1 THEM4 THEMIS2 THNSL1 THRA TIAM1 TIAM2 TICRR TIGD4 TIGIT TIMD4 TIMELESS TIPE1 TJP3 TK1 TKT TLCD2 TLCD3A TLCD5 TLN1 TLR4 TM2D2 TM4SF1 TM4SF18 TM6SF1 TM9SF1 TMC8 TMED10 TMED3 TMEFF1 TMEM132A TMEM140 TMEM14A TMEM156 TMEM161B TMEM164 TMEM171 TMEM177 TMEM181 TMEM186 TMEM191C TMEM204 TMEM205 TMEM234 TMEM237 TMEM238 TMEM255A TMEM255B TMEM273 TMEM37 TMEM38B TMEM45A TMEM47 TMEM67 TMEM68 TMEM88 TMEM9 TMEM97 TMOD1 TMSB10 TMT1A TMTC2 TNC TNFAIP3 TNFRSF10B TNFRSF10D TNFRSF11B TNFRSF12A TNFRSF13C TNFRSF1B TNFRSF9 TNFSF10 TNFSF18 TNFSF4 TNFSF8 TNIK TNS2 TOB1 TOM1L1 TOMM20 TOMM34 TOMM6 TOMM7 TOMM70 TOP2A TOR1B TOX TPM1 TPM4 TPR TPRG1 TPX2 TRAFD1 TRAM2 TRAP1 TRAT1 TRIM14 TRIM23 TRIM5 TRIM52 TRIO TRIP13 TRIQK TRMT11 TRPA1 TRPS1 TRPV2 TSEN15 TSGA10 TSHZ2 TSLIG2 TSPAN13 TSPAN2 TSPAN4 TSPAN5 TSPYL2 TTC12 TTC14 TTC23 TTC32 TTK TTN TTPA TUB TUBA1A TUBB6 TVP23A TWSG1 TXLNB TXNRD1 TXNRD3 TYMS TYROBP UACA UBASH3B UBE2C UBE2NL UBE2S UBE2T UBQLN3 UBQLNL UBXN10 UBXN2A UBXN8 UCHL3 UCHL5 UCKL1 UCN2 UCP2 UFSP2 UGCG UGGT1 UGGT2 UGT8 UHRF1 ULK2 UPK1B UPK3B UQCC1 UQCC6 USO1 USP17L2 USP39 USP40 USP46 USP50 USP53 USP54 UTP25 VAMP5 VAV1 VAV2 VAV3 VCAN VCL VEGFC VIM VIPR2 VPS13D VSIR VTN VWA5A VWA8 VWF WARS1 WAS WASF1 WBP1L WDFY2 WDFY4 WDHD1 WDR17 WDR35 WDR41 WDR46 WDR5B WDR73 WDR76 WDSUB1 WFDC2 WIPF1 WIPI1 WNT5B WRN WT1 WTIP WWC1 WWC2 XAF1 XCR1 XKR6 XPA XPOT XPR1 YAE1 YES1 YIF1A YPEL3 YWHAB YWHAQ ZBED5 ZBED8 ZBTB20 ZBTB38 ZBTB41 ZBTB44 ZBTB7C ZC2HC1A ZC3H6 ZCRB1 ZDHHC15 ZDHHC20 ZDHHC23 ZEB2 ZFP36 ZFP36L2 ZFP62 ZMAT1 ZMAT2 ZNF10 ZNF180 ZNF214 ZNF248 ZNF280D ZNF281 ZNF334 ZNF33A ZNF33B ZNF346 ZNF385A ZNF429 ZNF438 ZNF467 ZNF483 ZNF511 ZNF540 ZNF546 ZNF609 ZNF680 ZNF699 ZNF714 ZNF774 ZNF782 ZNF785 ZNF79 ZNF827 ZNF891 ZNF93 ZSWIM5 ZWILCH ZWINT

Column: 41467_2019_9307_MOESM12_ESM.xlsx-Data_9_Reynies-Supplementary_Data_9_Centroids_of_Reynies_MPM_subtypes
Caption: 0.05, AUC > 0.8. The centroids for each classification are reported in Supplementary Data **9**  Supplementary Data 9
Genes (765): A1BG ABCB6 ABHD16A ABHD5 ABI2 ABLIM3 ACOX1 ACSF2 ACSS3 ACTR5 ACTR8 ADAM19 ADAMTS3 ADAMTS6 ADAT2 ADCYAP1 ADI1 ADK AFDN AGAP1 AGGF1 AHR AK1 AK5 ALDH1A2 ALDH3B1 ALG2 ALOX5AP AMT ANO10 ANXA3 ANXA4 AOPEP AP1S2 APLP1 APLP2 APPL1 APPL2 APTX ARAP1 ARAP3 ARFGAP1 ARHGAP17 ARHGAP22 ARHGAP24 ARHGAP44 ARHGDIB ARHGDIG ARID3A ARL2 ARL2BP ARMC7 ARRB1 ASB13 ASH2L ASL ASNS ATAD2B ATF2 ATG4C ATOSA ATP11A ATP6V0A1 ATP6V0C ATP6V1A ATP6V1G1 ATP6V1H ATP7B ATP8A1 ATP8B1 B3GNT7 B4GALT4 BAIAP2 BAP1 BATF3 BBS1 BBS4 BCAP29 BCL2L12 BCL2L13 BCO2 BDKRB1 BEGAIN BFSP1 BICDL1 BLTP3A BMAL1 BMPR1A BNC1 BSDC1 BTG1 C12orf75 C18orf54 C1orf56 CA11 CABLES1 CALB2 CALHM5 CAMK1D CAMSAP2 CAMTA1 CAPN6 CARD11 CARNS1 CAV1 CAVIN4 CC2D2A CCDC85B CCDC88A CCNK CD109 CD200 CD274 CD40 CDAN1 CDC16 CDC42EP3 CDH1 CDH13 CDH3 CDK18 CDON CELA3A CENPW CERCAM CERS4 CFB CFL2 CHD1L CHN2 CHP1 CIBAR1 CITED2 CLDN15 CLEC11A CLIC3 CLMP CLN3 CMTM7 CNPPD1 CNRIP1 COBL COBLL1 COG5 COL13A1 COL18A1 COL1A2 COL5A2 COL6A3 COPS8 COQ4 COQ9 CPD CPED1 CPS1 CRACDL CRACR2A CRB2 CREB3L1 CREBZF CSNK1E CTHRC1 CTIF CTSD CUL9 CUX1 CWC27 CXADR CXCL16 CYB5D1 CYP26A1 CYP4V2 CYSTM1 D2HGDH DACT1 DAPK1 DCAF10 DCAKD DCTD DCUN1D2 DCUN1D3 DDX10 DDX5 DECR2 DENND1A DEPDC7 DHFR DIXDC1 DLX4 DNAJA1 DNAJC27 DOCK11 DOCK7 DOK4 DOP1B DPY19L4 DRAP1 DRC4 DTD1 DTX4 DUSP10 DYNC1I1 DYNC2LI1 DYRK1A E2F7 EAF1 EEF1E1 EEIG1 EFNA1 EGLN1 EHBP1 EHD3 EIF3D ELFN1 ELL2 ELMO3 EME2 EPB41 EPB41L2 EPB41L4A EPB41L5 EPHX1 EPHX2 EPPK1 EPRS1 EPS8L2 ERCC1 ERCC5 ERICH5 ERMARD ERVFRD-1 ESM1 EXOSC3 EZR F12 FA2H FAM110C FAM120AOS FAM13B FAM161A FAM171A1 FAM186A FAM234A FAM8A1 FANCE FAP FAR2 FBL FBXO17 FBXO2 FBXO36 FCSK FGD6 FGF18 FGF2 FGF9 FHDC1 FHOD3 FIS1 FKBP7 FLNA FLT3 FMNL3 FN1 FOSL1 FOXD1 FOXO6 FRAS1 FRMD5 FRMD6 FRY FUT4 G0S2 G6PC3 GAB2 GAL3ST1 GALM GALNS GALNT5 GALNT9 GATD3 GCA GCHFR GDPD5 GEM GET4 GFOD1 GGA2 GHR GIGYF2 GJC1 GLS GLT8D1 GLTP GMCL1 GNAZ GNB4 GNG11 GNPNAT1 GOLM2 GPER1 GPR37 GRAMD2A GRB2 GREM1 GSR GTF2H1 GULP1 HACD1 HAGH HDAC4 HEMK1 HES1 HEXIM1 HEY1 HMCES HMGA2 HOGA1 HPRT1 HPS5 HSBP1L1 HSPB8 HYAL2 HYCC1 HYCC2 ID4 IDNK IER5L IFNAR1 IGDCC4 IL10RB IL18BP IL31RA IMPDH1 INF2 INPP1 IQGAP1 ISCA1 ITFG1 ITGA2 ITGB2 ITGB4 ITGB5 ITLN1 ITSN1 JARID2 JPH1 KANK1 KAT2B KBTBD11 KCNAB2 KCND3 KCNJ4 KCNK1 KCNN4 KCTD6 KDR KIAA1671 KIF26A KIF2A KISS1R KLHL31 KLK10 KLK11 KLK5 KLK7 KNDC1 KSR2 L3MBTL4 LAMA5 LLGL2 LMBRD1 LMCD1 LNPEP LONRF2 LPAR2 LRFN3 LRIG1 LRP12 LRRC1 LRRC37A2 LRRFIP1 LRRN4 LYRM9 MAF MAP3K2 MAPKAPK2 MARCKS MBD5 MCOLN1 MECOM MED13 MEIS2 MESP1 MFGE8 MGAT4A MIPOL1 MISP MKNK1 MLF1 MLPH MME MMP2 MOB3C MON1A MPPED2 MSI2 MSLN MT-ATP6 MT-CO2 MT-ND2 MT-ND4 MTA3 MTSS2 MYO1B MYO1E MYO5B MYO5C MYRF N4BP2L1 NAA10 NACC2 NAGA NANOS1 NAV1 NCK1 NDRG4 NDUFAF2 NDUFB6 NEBL NECTIN3 NEO1 NET1 NEU1 NHERF1 NHSL3 NME7 NNAT NOL4L NOL6 NOPCHAP1 NOSIP NPNT NPR1 NRIP3 NRP1 NSG1 NT5DC2 NTAN1 NTHL1 NTN1 NUDT16L1 NUDT2 NUDT7 OBSL1 OGDH OLFML1 OSBPL6 OSBPL8 P3H3 P4HTM PACSIN1 PAK4 PALM PATJ PBX1 PDCD1LG2 PDE6B PDE9A PDLIM7 PDP1 PDZD2 PDZD8 PDZK1IP1 PFDN4 PFKFB4 PGAP4 PGGT1B PGM2L1 PGM3 PHACTR1 PHC3 PHKG2 PHLDA1 PHLPP2 PHYKPL PIAS3 PIGK PKD1L2 PLA2G12A PLAG1 PLCD3 PLEKHA5 PLEKHF2 PLEKHH2 PLLP PLOD1 PLXDC2 POLR1E POLR1G POPDC3 POSTN PPARG PPARGC1B PPFIBP2 PPL PPM1H PPP1R18 PPP2R3A PRCP PRDX4 PREPL PRKAB2 PRKAR1B PRKAR2A PRKCD PROC PRRX1 PRSS55 PRUNE2 PSAP PSKH1 PTK2B PTPDC1 PTTG1 PTTG1IP RAB11FIP1 RAB11FIP3 RAB11FIP4 RAB13 RAB17 RAB7B RAD54L2 RALGAPA2 RALGPS2 RASSF7 RBBP4 RBM24 RBMS1 RBPJ RCL1 RCN3 RDH10 REC8 REEP5 REPS2 RERG RETREG2 RFK RHBDD2 RHEBL1 RHOBTB3 RHOF RHOU RHPN2 RIOX2 RMDN3 RNF103 RNF170 RNF19A RNPEP ROGDI RPL18 RPL29 RPP40 RPRM RPS6KA1 RRP9 RSPO1 RSPRY1 RTN3 RUNX2 S100A10 SAAL1 SACS SAE1 SAMD3 SARAF SARM1 SBSPON SCARA3 SEMA3A SEMA4D SERTAD2 SETMAR SFTPD SGPP2 SH3BGR SH3TC1 SHB SHC2 SHISA8 SHKBP1 SHTN1 SIGMAR1 SIRT7 SLAIN1 SLC19A2 SLC1A5 SLC22A5 SLC25A19 SLC26A11 SLC27A2 SLC27A3 SLC27A5 SLC2A10 SLC39A1 SLC46A3 SLC47A1 SLC48A1 SLC4A2 SLC7A4 SLC9D1 SLCO3A1 SLITRK2 SLPI SMAGP SMAP2 SMARCC1 SMIM3 SMPD3 SMTN SMU1 SNAI2 SNAP91 SNRPC SNX15 SNX4 SOX9 SPANXB1 SPATA9 SPIDR SPNS2 SPOCK2 SRD5A1 SRP14 SRPK1 SRPX SSH3 SSR3 ST3GAL4 ST3GAL5 STAM STARD13 STARD7 STARD8 STAT3 STC2 STIMATE STK16 STK17B STOML2 STRBP STX17 STX1A SULT1A1 SULT1A2 SUPT3H SYT17 TAFA5 TANC2 TAP1 TBPL1 TCF4 TCF7L2 TCP11L1 TENT5A TERF2IP TFE3 TFPI TGFB2 TGFBI TGM1 THBS1 THNSL2 THSD4 TIPARP TMBIM4 TMCO1 TMEM106C TMEM116 TMEM151A TMEM200A TMEM200C TMEM255A TMEM267 TMEM268 TMEM37 TMEM65 TMPRSS3 TNC TOB1 TOMM5 TOX2 TPPP TPRN TPST2 TRAPPC2L TREM1 TRIM26 TRIM29 TRIP10 TRPS1 TSC22D3 TSPAN3 TSPAN9 TTC7A TUBG2 TUT7 UACA UBE2N UBE2NL UBE2R2 UBR3 UBXN4 UCK1 ULK2 UNC93B1 UPF3A UPK3B UROS USP2 UXT VAMP8 VANGL2 VAV2 VCAN VCF1 VDR VEGFC VIPR2 VIRMA VKORC1 VPS18 VSIR WDFY2 WDR36 WDR44 WHAMM WNT10A WNT2B WNT9A WWC1 XPA ZCCHC7 ZDHHC13 ZFAND3 ZFP28 ZMYND15 ZNF189 ZNF215 ZNF219 ZNF281 ZNF284 ZNF391 ZNF467 ZNF490 ZNF606 ZNF641 ZNF655 ZNF677 ZNF697 ZNF763 ZNHIT6 ZSCAN16

Column: 41467_2019_9307_MOESM12_ESM.xlsx-Data_9_Bueno-Supplementary_Data_9_Centroids_of_Bueno_MPM_subtypes
Caption: 0.05, AUC > 0.8. The centroids for each classification are reported in Supplementary Data **9**  Supplementary Data 9
Genes (1277): AAMDC AARD ABCC4 ABLIM2 ABLIM3 ACAN ACE ACKR2 ACLY ACSM4 ACTN1 ACVRL1 ADA ADAM12 ADAM19 ADAMTS14 ADAMTS16 ADAMTS5 ADAMTS6 ADAMTS8 ADCYAP1 ADGRD1 ADGRF4 ADGRL4 ADH1A ADH1B ADH1C ADH6 ADI1 ADORA2B AFAP1L1 AGFG2 AGPAT5 AIM2 AKR1B10 ALCAM ALDH1A2 ALDH2 ALDH3A2 ALDH3B1 ALKBH1 ALMS1 ALPK2 AMHR2 AMZ1 ANGPT2 ANK1 ANKRD52 ANLN ANO1 ANO4 ANP32E ANTXR2 ANXA3 ANXA6 ANXA8 ANXA8L1 ANXA9 AP1M2 APLF AQP1 ARAP3 ARC ARFGAP1 ARFGEF3 ARHGAP10 ARHGAP11A ARHGAP24 ARHGAP31 ARHGAP42 ARHGAP44 ARHGEF15 ARHGEF6 ARID5A ARL10 ARL14 ARL4C ARSB ASGR1 ASIC2 ASIC4 ASPHD1 ASPHD2 ATAD5 ATG9B ATP8B1 AURKB B3GALNT2 B3GNT7 BARD1 BARX2 BATF3 BCHE BCL11B BCL6B BCO2 BDKRB1 BDKRB2 BEND6 BGN BICD1 BICD2 BICDL1 BLM BLMH BMAL2 BMPR2 BNC1 BRCA1 BRINP2 BRIP1 BSND BTBD3 BTC BUB1 BUB1B C10orf90 C11orf24 C18orf54 C19orf33 C1R C1RL C1S C3 C4BPA C4orf46 C5orf46 C9orf40 CA9 CACHD1 CACNG4 CALB2 CALHM5 CALM1 CALU CAMK4 CAMKK1 CAMSAP3 CAPN11 CAPN14 CAPN5 CAPN6 CARM1 CARNS1 CASP9 CBFB CBL CCBE1 CCDC150 CCDC184 CCDC88A CCDC93 CCIN CCL13 CCL18 CCM2L CCNE1 CCNF CCSAP CD109 CD163L1 CD200 CD209 CD276 CD300LD CD93 CDC20 CDC25A CDC25C CDC42BPG CDC42EP3 CDCA2 CDCA3 CDCA4 CDCA5 CDCA7 CDCA8 CDH1 CDH13 CDH24 CDH3 CDH5 CDK1 CDK19 CDON CDX1 CDYL2 CEBPG CENPA CENPE CENPF CENPI CENPK CENPL CEP250 CEP55 CEP83 CERCAM CFAP221 CFAP45 CFAP46 CFAP54 CFI CGAS CGN CHAC1 CHAF1A CHAF1B CHP1 CHRNA4 CHST2 CHST4 CHST6 CHST7 CHSY1 CIPC CIT CKAP2L CKMT1A CKMT1B CLDN14 CLDN15 CLEC4G CLIC3 CLIC5 CLIP2 CLMP CLPSL1 CMTM1 CMTM3 CNKSR2 CNN1 CNRIP1 COBL COBLL1 COL11A1 COL15A1 COL20A1 COL23A1 COL27A1 COL2A1 COL4A1 COL4A2 COL5A1 COL5A2 COL5A3 COL6A2 COL6A3 COL7A1 COLGALT1 COMP CORO1C CPA4 CPB1 CPD CPED1 CPPED1 CPQ CRACR2A CRB1 CRB2 CRB3 CREB3L1 CREB5 CRIP1 CRYGN CSGALNACT2 CSPG4 CST6 CTHRC1 CTPS1 CTSE CTXN1 CUBN CXADR CXCL1 CYB5A CYB5D2 CYP26A1 CYP4B1 CYP4F11 CYP4F12 CYP4F3 CYP8B1 CYSTM1 DAAM1 DACT1 DBN1 DCAF11 DCAF7 DCBLD2 DCLK1 DCLK2 DCUN1D3 DDAH1 DDIAS DDX25 DECR2 DENND2B DEPDC1 DEPDC1B DEPDC7 DESI2 DGCR6 DGKI DHODH DHRS1 DIPK2B DIXDC1 DLC1 DLG4 DLGAP5 DLL1 DLX1 DLX5 DMKN DNAH9 DNAJB9 DNAJC22 DNMT1 DNMT3B DOCK10 DOCK6 DOCK7 DOK7 DPF1 DPP10 DPYSL3 DPYSL5 DRC1 DRP2 DSCAML1 DSCC1 DSP DST DTL DTX4 DUSP10 DUSP7 DYRK2 DYSF E2F7 EBAG9 ECE1 ECSCR ECT2 EDEM2 EDIL3 EDN2 EEF1A2 EFNA2 EFNA5 EHD4 EIF4EBP3 ELF3 ELK4 ELMO3 EML4 EMP3 EMX1 ENAH ENG ENPP1 ENTPD2 ENTPD4 EOGT EPB41L4A EPB41L4B EPHA10 EPHB6 ERCC6L ERICH5 ESAM ESCO2 ESPL1 ESRP2 ETNPPL ETS1 EVA1C EVC EVI2A EVPL EVPLL EXO1 F2R FA2H FAAH2 FADS2 FADS3 FAM110C FAM153A FAM161B FAM167A FAM171A1 FAM171A2 FAM227B FANCB FAP FATE1 FAXDC2 FBLN7 FBN1 FBN2 FBXO2 FBXO30 FBXO44 FBXO5 FGD5 FGF18 FGF7 FGF9 FGFBP1 FGFBP3 FHAD1 FHDC1 FHL3 FHOD3 FIS1 FKBP10 FLI1 FLNA FLRT3 FLT1 FLT4 FMN1 FMNL2 FMNL3 FN1 FOLH1 FOSL1 FOXA1 FOXC2 FOXF2 FOXL1 FOXL2 FOXN3 FOXP4 FOXRED2 FOXS1 FRAS1 FRMD3 FRMD4A FRMD5 FRMD6 FSBP FSTL1 FUNDC2 FUT4 FXYD2 FXYD6-FXYD2 FZD2 GABRB1 GAL3ST1 GAL3ST2 GALNT12 GALNT9 GAS2L3 GASK1B GATA6 GATAD2A GCHFR GCSAM GDF11 GDF5 GDNF GFPT2 GFRA2 GINS4 GIPC3 GJB2 GJC1 GLCE GLDC GLIPR2 GLIS3 GLRX GNA12 GNAI1 GNB3 GNB4 GNPTAB GOLT1A GOLT1B GOPC GPC6 GPR150 GPR161 GPR176 GPR37 GPR4 GPR63 GPR85 GPRC5A GPSM1 GRAMD2A GRAMD2B GRB7 GRIN2A GTSE1 GUCY1B1 H2BC12 H2BC5 HACE1 HAPLN1 HAS1 HASPIN HCN1 HDAC2 HDGFL3 HEATR4 HECW2 HES2 HEY1 HHEX HINT2 HJURP HK1 HMGA2 HMGB3 HOGA1 HOOK1 HOXA11 HOXA9 HOXD1 HP HPR HR HS3ST3A1 HS3ST3B1 HSD17B6 HSD3B1 HSD3B2 HSPA12B HTRA3 HYCC1 ID4 IDNK IFIT1 IFITM2 IGDCC4 IGF2BP2 IGFBP3 IGFBP7 IGFL3 IGSF9 IL12A IL20 IL27RA IL31RA IMPDH1 INCENP INHBA INHBB INHBE INKA1 INMT IPMK IQGAP3 IRAK2 ISM2 ITGA10 ITGA11 ITGA2 ITGA5 ITGA9 ITGAV ITGB3 ITGB4 ITLN1 ITLN2 IVD JAKMIP2 JARID2 JCAD JHY JPH4 JUP KCNA4 KCNB1 KCND3 KCNF1 KCNG3 KCNH3 KCNH5 KCNJ2 KCNJ4 KCNJ9 KCNMA1 KCNN2 KCNQ5 KCTD2 KCTD8 KDF1 KIAA0408 KIAA0513 KIAA1614 KIF11 KIF14 KIF15 KIF16B KIF18B KIF1A KIF20A KIF23 KIF26B KIF2C KIF3C KIF4A KIF5A KIF7 KIFC1 KISS1R KLC1 KLF2 KLF4 KLHL31 KLK1 KLK10 KLK11 KLK12 KLK13 KLK5 KLK6 KLK7 KLK8 KLK9 KLRC1 KNDC1 KNL1 KPNA2 KRT13 KRT15 KRT17 KRT18 KRT19 KRT5 KRT6A KRT6C KRT8 KRTDAP LAMA3 LAMC1 LAMC2 LARP6 LCN2 LCTL LDLRAD4 LFNG LHFPL2 LHFPL6 LHX6 LILRB5 LIMK1 LIMK2 LIPG LMNB2 LMNTD2 LMX1B LONRF2 LOX LOXHD1 LOXL2 LRATD2 LRCH1 LRCOL1 LRIG1 LRP12 LRP2 LRP8 LRRC1 LRRC15 LRRC71 LRRN4 LSR LTBP1 LTBP2 LUZP1 LYLDT1 LYRM1 LYST LZTS1 MACIR MAFB MAL2 MAMLD1 MAP3K20 MAP3K4 MAP3K7CL MAP3K8 MAP7D1 MAP7D3 MAPK1IP1L MAPK8 MAPK8IP2 MARK3 MARVELD3 MAST2 MATCAP2 MATN3 MBOAT2 MCAM MCM10 MDK ME1 MECOM MEDAG MEIS2 MEIS3 METTL25 MFAP2 MFAP5 MFGE8 MGAT5 MISP MKI67 MKRN2 MME MMP11 MMP24 MMS22L MOSPD1 MPZL2 MRC1 MSANTD3-TMEFF1 MSC MSLN MSRB2 MST1R MT3 MTCL1 MTCL3 MTHFD2 MTUS2 MUC16 MYBL2 MYCT1 MYL9 MYLK MYLK2 MYO1B MYO3A MYO5A MYO5B MYOZ3 MYRF MZT1 NADK2 NAV1 NAV2 NBPF15 NCAPD2 NCAPD3 NCAPG NCAPG2 NCAPH NDE1 NDST1 NDUFB1 NEBL NEK10 NEK2 NES NEU4 NFE2 NHERF1 NHERF2 NHERF4 NIBAN1 NID1 NKAIN4 NKIRAS2 NMNAT2 NMU NNAT NOTCH1 NOTCH2 NOTCH3 NOVA2 NOX1 NOX4 NPHS1 NPNT NPR1 NR3C2 NR5A2 NRBP1 NRG1 NRG4 NRIP3 NRP1 NSG1 NT5C3A NT5DC3 NT5DC4 NTN1 NTNG1 NUAK1 NUDT7 NUF2 NUP93 NXPE3 NYAP1 ODAM ODF2 OGDHL OLFML1 OLFML2A OLFML2B OPCML OPN1SW ORC1 ORC6 OSBPL6 OSBPL8 OSGIN2 OTULIN P2RX6 P3H1 P3H3 P3H4 PACC1 PAG1 PAK4 PALLD PANX1 PAQR7 PARD6B PARPBP PATJ PCARE PCDH1 PCDH12 PCDH17 PCLO PCSK7 PDCL2 PDE10A PDGFA PDGFRB PDIA2 PDLIM7 PDP1 PDZD2 PDZK1IP1 PEA15 PEF1 PEX2 PEX5L PGLYRP4 PGM2L1 PHETA2 PHF10 PHLDB3 PHLPP2 PHTF2 PIAS3 PICALM PIF1 PIK3C2B PIP4P2 PIP5K1B PIWIL4 PKD1L1 PKD1L2 PKHD1L1 PKP2 PLA2G12A PLA2G2A PLA2G4C PLA2G7 PLAAT4 PLAAT5 PLAU PLB1 PLCL2 PLD1 PLEKHB1 PLEKHG2 PLK1 PLK4 PLLP PLPPR3 PLVAP PLXNA4 PLXND1 PMCH PMEPA1 PODNL1 POF1B POLQ POLR1G PORCN POSTN PPARG PPL PPM1F PPP1R18 PPP2R3C PPP2R5B PRC1 PRDM8 PRDX5 PRG4 PRKAB2 PRKCE PROB1 PROCR PRR11 PRR15 PRR15L PRR33 PRR5L PRR9 PRSS16 PRSS53 PRUNE2 PSAPL1 PSD2 PSD3 PSME4 PTGFR PTGR2 PTK2B PTPN3 PTPRB PTPRF PTPRM PTPRQ PUS7 PWWP2B PXDN PYCR1 PYGM QTMAN RAB11FIP5 RAB15 RAB17 RAB23 RAB3B RAB40A RACGAP1 RAD51AP1 RAD54B RAET1E RAET1G RAI14 RALA RANBP3L RAP1GAP RAP2A RARRES1 RASAL2 RASD2 RASGRP3 RASL10A RASSF7 RBFOX1 RBM24 RBP2 RCAN3 RCOR2 RDH10 RDH16 REC8 RECQL4 REEP1 REG3G RERG RGMB RHEBL1 RHOBTB1 RHOBTB3 RHOJ RHPN2 RILP RIMKLA RIPK4 RNF10 RNF150 RNF157 RNF2 ROBO1 ROGDI RP1L1 RPRM RRAGD RSPO1 RTL5 RTP4 RUNX1 RUNX2 RUNX3 S100A14 S1PR1 S1PR2 S1PR3 SACK1A SACK1E SACS SAMD12 SAMD4A SAPCD2 SATB2 SBSPON SCARF1 SCEL SCNN1A SCNN1G SDC2 SDC3 SDK2 SELENBP1 SELENOM SEMA3B SEMA6A SEMA6B SEMA7A SERPINB7 SERPINE1 SERPINE2 SERPINH1 SERTAD2 SERTM1 SESTD1 SFN SFRP5 SFTPD SFXN1 SGO1 SGO2 SGPP2 SGTB SH2B3 SH2D3C SH3PXD2A SH3RF2 SH3RF3 SHANK3 SHCBP1 SHOX2 SHROOM4 SIX1 SKA1 SKA3 SKIL SLC12A2 SLC12A8 SLC19A3 SLC1A4 SLC1A5 SLC24A4 SLC25A15 SLC26A6 SLC26A9 SLC28A3 SLC29A1 SLC2A13 SLC31A1 SLC34A2 SLC39A12 SLC39A8 SLC41A1 SLC48A1 SLC4A4 SLC4A5 SLC4A7 SLC4A9 SLC5A4 SLC6A3 SLC7A2 SLC7A4 SLC7A5 SLC9A9 SLC9C2 SLPI SLX4 SMAD6 SMAD7 SMAGP SMC6 SMCO2 SMCO4 SMIM14 SMPD3 SMPDL3B SMTN SMTNL2 SMURF2 SNAI2 SNCG SNX9 SOCS4 SORBS2 SOX6 SPAG5 SPARC SPATA9 SPATS2 SPDL1 SPHK1 SPINDOC SPOCD1 SPOCK2 SPRED3 SPRR2B SPRR2F SPRYD4 SQLE SRD5A1 SRFBP1 SRPK1 SS18L1 SSH1 SSTR2 ST3GAL2 STAC STARD13 STARD8 STARD9 STEAP1B STIP1 STK32A STOM STRA6 STRIP2 STX1A SULT1A2 SULT1E1 SUSD1 SV2A SVOPL SYNDIG1 SYNE3 SYNJ2 SYT10 SYT11 SYT17 SYT4 SYTL2 TAGLN TAT TBCE TBPL1 TBX2 TCERG1L TCF7L1 TCN2 TENM2 TENM3 TGFB1 TGFB1I1 TGFBR1 TGM1 THBS2 THOP1 THTPA THY1 TICRR TIE1 TIMP3 TIPE1 TJP3 TLCD2 TLE4 TM4SF1 TM4SF18 TM4SF4 TM6SF2 TMBIM4 TMC3 TMC7 TMEFF1 TMEM117 TMEM125 TMEM144 TMEM151A TMEM169 TMEM181 TMEM255B TMEM268 TMEM37 TMEM38B TMEM44 TMEM63C TMIGD2 TMPRSS3 TMTC3 TNC TNFRSF4 TNFSF4 TNIK TNNT2 TOB1 TOP2A TOX TP53I11 TP53I3 TPD52L1 TPM4 TPST1 TPST2 TPX2 TRABD2B TRAF3IP2 TRAK2 TRAM2 TRAPPC3L TRDMT1 TRIM29 TRIM3 TRIM65 TRIO TRIP10 TRIP13 TSHZ3 TSPAN2 TSPAN3 TSPAN4 TSPAN9 TSPYL4 TST TTC39B TTK TTYH3 TUBA1A TUBB2B UACA UAP1L1 UBASH3B UBE2C UBE2Q2 UCN2 UHRF1 UPK1B UPK3B USP2 USP35 USP45 VCAN VCL VIM VIPR2 VNN1 VPS18 VSIR VTN VWF WDFY2 WDHD1 WDR62 WDR76 WFDC2 WIPF1 WIPI1 WNT10A WNT2B WNT4 WNT7B WT1 WWC1 XPOT XPR1 XRCC2 XXYLT1 YOD1 ZBTB7C ZC2HC1C ZEB2 ZFP69B ZIC2 ZNF114 ZNF277 ZNF280C ZNF281 ZNF366 ZSCAN22 ZWILCH
